Paper: PMC12513094
Source: Rummagene, which extracts columns of genes from supplementary tables. Genes are given as human symbols even where the study used another organism, and not in the table's order.

Column: 12885_2025_Article_14989.nxml-Table_2-Gene
Genes (10): ATM BARD1 BRCA1 BRCA2 BRIP1 PALB2 PMS2 PTEN RAD50 TP53

Column: 12885_2025_Article_14989.nxml-Table_3-Gene
Genes (12): APC BARD1 BRCA1 BRCA2 BRIP1 CDK4 CHEK2 NBN PMS2 RAD50 RAD51C SLX4
